Gene lists read by software from the paper's tables and supplementary files (Rummagene). Names were converted to human gene symbols, whatever the organism studied; row order is not kept.

Genes (1393): A2M AARS2 ABCC1 ABCC4 ABHD10 ABHD12 ACAA1 ACAA2 ACAD11 ACAD8 ACAD9 ACADM ACADSB ACADVL ACAT1 ACBD3 ACLY ACO1 ACO2 ACOT1 ACOT13 ACOT9 ACP2 ACSF2 ACSF3 ACSL3 ACSL4 ACTA1 ACTA2 ACTB ACTBL2 ACTN1 ACTN3 ACTN4 ACTR1A ACTR2 ACTR3 ADAM10 ADAM9 ADAMTS19 ADD1 ADPGK ADRM1 AGA AGPS AGTRAP AHNAK AHNAK2 AIFM1 AK2 AK3 ALB ALCAM ALDH18A1 ALDH1B1 ALDH1L2 ALDH2 ALDH4A1 ALDH6A1 ALDH7A1 ALDH9A1 ALDOA ALDOC ALG1 ANPEP ANTXR1 ANXA1 ANXA11 ANXA2 ANXA4 ANXA5 ANXA6 AP1B1 AP1S1 AP2A1 AP2A2 AP2B1 AP2M1 AP2S1 APAF1 API5 APMAP APOL2 APP ARAP2 ARF3 ARF4 ARF5 ARF6 ARFGAP1 ARHGDIA ARHGEF15 ARL1 ARL6IP1 ARL6IP5 ARL8A ARMCX3 ARPC1A ARPC1B ARPC2 ARPC3 ARPC4 ARSA ARSB ASAH1 ASPH ASPM ATAD3B ATL1 ATL3 ATP13A1 ATP1A1 ATP1B3 ATP2A2 ATP2B1 ATP2B4 ATP5F1A ATP5F1B ATP5F1C ATP5F1E ATP5ME ATP5MF ATP5MG ATP5MK ATP5PB ATP5PO ATP6AP1 ATP6AP2 ATP6V0A1 ATP6V0D1 ATP6V1A ATP6V1B2 ATP6V1C1 ATP6V1E1 ATP6V1H ATXN2 ATXN2L B4GALT5 BAG2 BASP1 BAX BCAP31 BCAT2 BOLL BSG BTN2A1 CACNA2D1 CALD1 CALR CALU CAMK2D CAMK2G CAMLG CAND1 CANX CAPN1 CAPN2 CAPNS1 CAPRIN1 CAPZA1 CAPZA2 CAPZB CARS2 CAT CAV1 CAV2 CAVIN1 CAVIN3 CBR1 CCAR2 CCDC154 CCDC47 CCDC50 CCDC88C CCDC90B CCT2 CCT3 CCT4 CCT5 CCT6A CCT7 CCT8 CD151 CD248 CD2AP CD44 CD47 CD59 CD63 CD81 CD9 CDC42 CDC50A CDK5RAP3 CDS2 CEMIP2 CERS2 CFL1 CHCHD2 CHD3 CHDH CHID1 CHMP6 CKAP4 CLCC1 CLDN1 CLIC4 CLINT1 CLIP1 CLIP2 CLPP CLPTM1 CLPX CLTB CLTC CNGA4 CNN1 CNN2 CNN3 CNOT12 CNP CNTNAP1 CNTNAP2 COASY COL11A2 COL12A1 COL1A2 COL6A1 COL6A2 COL6A3 COL8A1 COLGALT1 COMT COPB1 COPB2 CORO1B CORO1C COX4I1 COX6C COX7A2L CPA4 CPNE3 CPOX CPT1A CPT2 CRELD1 CRIP2 CROCC CRTAP CRYZ CS CSPG4 CSRP1 CSRP2 CST3 CSTF3 CTHRC1 CTNNA1 CTNNA2 CTNNB1 CTNND1 CTSA CTSB CTSC CTSD CTSZ CTTN CYB561A3 CYB5B CYB5R1 CYB5R3 CYBRD1 CYC1 CYCS DAD1 DAGLB DAP3 DARS1 DAZAP1 DBN1 DBNL DCAF13 DCBLD2 DCD DCTN1 DDB1 DDOST DDR2 DDRGK1 DDX1 DDX6 DECR1 DEGS1 DES DGLUCY DHRS4 DHRS7 DHX30 DIABLO DLAT DLD DLG1 DLST DMXL1 DNA2 DNAJA1 DNAJB11 DNAJC13 DNAJC3 DNAJC5 DNASE1L1 DNM1 DNM2 DOLPP1 DPM3 DPP3 DPP4 DPYSL2 DPYSL3 DSG1 DSP DTYMK DYNC1H1 DYNC1I2 DYNC1LI1 DYNC1LI2 DYNLL1 DYNLT1 DYRK4 ECE1 ECH1 ECHS1 ECI1 ECI2 EDIL3 EEA1 EEF1A1 EEF1A2 EEF1B2 EEF1D EEF1E1 EEF1G EEF2 EFHD2 EGFR EHBP1L1 EHD1 EHD2 EHD4 EIF2S1 EIF3B EIF3C EIF3L EIF4A1 EIF4A2 EIF4A3 EIF4G1 EIF4G2 EIF4H EIF6 ELAVL1 ELOVL1 EMC1 EMC2 EMC3 EMC7 EMC8 EMD ENAH ENDOD1 ENDOG ENG ENO1 EPB41L2 EPB41L3 EPHA2 EPHA4 EPHB2 EPHB4 EPHX1 EPN1 EPN2 EPRS1 EPS15L1 ERAP1 ERBIN ERGIC1 ERLEC1 ERLIN1 ERLIN2 ERO1A ERP29 ERP44 ESS2 ESYT1 ETF1 ETFA ETFB ETFDH ETHE1 EXOC8 EZR F3 FAF2 FAHD1 FAHD2A FAM120A FAM3C FARP1 FARSA FARSB FAT1 FAU FBLN1 FCGRT FCHO2 FDXR FGL2 FH FHL2 FILIP1L FIS1 FKBP10 FKBP15 FKBP2 FKBP3 FKBP9 FLNA FLNB FLNC FLOT1 FLOT2 FN1 FSCN1 FUBP3 FUS FXR2 FZD2 G3BP1 G3BP2 G6PD GAA GAD1 GALNT1 GALNT2 GALNT5 GANAB GAPDH GAPDHS GAS6 GATD3 GBA1 GBF1 GCN1 GDE1 GET3 GFAP GFM2 GGTLC2 GIPC1 GJB1 GLB1 GLG1 GLIPR2 GLS GLUD1 GNA11 GNA13 GNAI2 GNAI3 GNAQ GNAS GNB1 GNB2 GNG12 GNPAT GNS GOLGA1 GOLGA2 GOLIM4 GOLM2 GOLT1B GORASP2 GOT2 GPC1 GPD2 GPS1 GPX7 GPX8 GRHPR GRK4 GSK3B GSN GSTA4 GSTK1 GSTM2 GSTO1 GSTP1 GUK1 GYS1 GYS2 H2BC3 H2BC5 H4C1 H6PD HADH HADHA HADHB HAGH HARS1 HDGF HDHD5 HDLBP HEBP1 HEXB HIBADH HIBCH HIP1 HK1 HLA-A HLA-B HLA-C HM13 HMGA1 HMGA2 HMGB1 HMGCL HMOX2 HNRNPA1 HNRNPA2B1 HNRNPAB HNRNPD HNRNPDL HNRNPF HNRNPH1 HNRNPH2 HNRNPK HNRNPR HNRNPU HNRNPUL1 HOOK2 HRAS HRNR HSD17B10 HSD17B12 HSD17B4 HSDL2 HSP90AA1 HSP90AB1 HSP90B1 HSPA1L HSPA2 HSPA4 HSPA5 HSPA8 HSPA9 HSPB1 HSPD1 HSPE1 HTRA2 HYOU1 IARS1 IARS2 ICAM1 IDH1 IDH2 IDH3A IDH3B IFITM1 IGF2BP1 IGF2BP2 IGF2BP3 IGF2R IGFBP7 IKBIP IMMT INA INF2 IPO5 IQGAP1 IRAG1 ITGA1 ITGA2 ITGA3 ITGA5 ITGAV ITGB1 ITGB3 IVD JCAD JUP KANK2 KCNA10 KCNQ1 KDSR KGD4 KHSRP KIF2B KIF5B KPNA3 KPNA4 KPNA6 KPNB1 KRAS KRT1 KRT10 KRT12 KRT14 KRT16 KRT17 KRT18 KRT2 KRT5 KRT6A KRT73 KRT77 KRT82 KRT84 KRT86 KRT9 KRTCAP2 KTN1 KYAT3 LAMB1 LAMB2 LAMC1 LAMP1 LAMP2 LAMTOR3 LAP3 LASP1 LDHA LDHB LDLR LEMD2 LEPROT LETM1 LGALS1 LGALS3 LIMA1 LMAN1 LMAN2 LMF2 LMNA LMO7 LNPEP LONP1 LOX LPAR1 LPCAT1 LRP1 LRP1B LRPAP1 LRPPRC LRRC47 LRRC57 LRRC59 LRRFIP1 LSS LUC7L3 LYZ MACF1 MAN1B1 MAP1A MAP1B MAP1LC3B MAP4 MAP4K4 MAPK1 MAPK3 MAPRE1 MARCKS MAT2A MBOAT7 MCAM MCOLN2 MCU MDH1 MDH2 ME2 MESD MFGE8 MGARP MGLL MGST1 MIA3 MINK1 MINPP1 MIPEP MLEC MMGT1 MMP14 MOGS MPZL1 MRC2 MRPL13 MRPL19 MRPL20 MRPL22 MRPL37 MRPL38 MRPL4 MRPL44 MRPL46 MRPL48 MRPL57 MRPL58 MRPL9 MRPS22 MRPS23 MRPS27 MRPS30 MRPS34 MRPS35 MRPS7 MRPS9 MSN MT-ATP6 MT-CO2 MTCH2 MTDH MTHFD1 MTHFD1L MTX1 MVP MYADM MYDGF MYH10 MYH14 MYH9 MYLK MYO15A MYO1C MYO3A MYOF NAA16 NADK2 NAGLU NANS NAP1L1 NAP1L4 NAPA NCEH1 NCLN NCSTN NDUFA10 NDUFA12 NDUFA13 NDUFA6 NDUFA9 NDUFAF7 NDUFB10 NDUFB11 NDUFB4 NDUFB5 NDUFB7 NDUFB9 NDUFC2-KCTD14 NDUFS1 NDUFS2 NDUFS3 NDUFS7 NDUFS8 NDUFV1 NEFL NES NEU1 NFS1 NIBAN2 NIPAL4 NIPSNAP1 NIPSNAP2 NIPSNAP3A NIT2 NKX6-1 NLRP11 NME1 NME2 NME3 NNT NOL6 NOMO1 NPC1 NPC2 NPTN NQO1 NSDHL NSF NT5E NUCLEOLIN NUDT21 NUMB NUP155 NUP205 NUP35 OAT OCIAD1 OGA OGDH OLFML2A OR51L1 OR6C4 OSBPL3 OSBPL8 OXCT1 P3H1 P3H2 P3H3 P3H4 P4HA1 P4HA2 P4HB PA2G4 PABPC1 PABPC4 PACSIN2 PALLD PALM2AKAP2 PALM3 PAMR1 PARVA PBXIP1 PC PCBP1 PCBP2 PCBP3 PCK2 PCMT1 PCYOX1 PCYT1A PDCD6IP PDE7A PDGFRB PDHA1 PDHB PDIA3 PDIA4 PDIA5 PDIA6 PDLIM1 PDLIM4 PDLIM7 PDP1 PDXDC1 PDZD8 PFN1 PGAM1 PGAM5 PGK1 PGRMC2 PHB1 PHB2 PI4K2A PIAS4 PICALM PIEZO1 PITRM1 PKDREJ PKM PLA2G15 PLA2G4B PLAA PLAT PLBD2 PLCB3 PLCZ1 PLD3 PLEC PLEKHO2 PLIN3 PLOD1 PLOD2 PLOD3 PLP2 PLS3 PLSCR3 PLXNA3 PLXNB2 PML PMPCA PMPCB PNPLA6 POFUT1 POFUT2 POLDIP2 PON2 POR POTEE POTEI POTEJ PPIA PPIB PPIC PPP1CA PPP1CB PPP1CC PPP1R12A PPP1R12C PPP2R1A PPP2R2A PPP3CA PRAF2 PRDM7 PRDX1 PRDX2 PRDX3 PRDX4 PRDX5 PRDX6 PREB PRKACA PRKAR2A PRKCSH PRKRA PRMT1 PRNP PSEN2 PSMA1 PSMA3 PSMA5 PSMA6 PSMA7 PSMB1 PSMB2 PSMB4 PSMB5 PSMB6 PSMC1 PSMC2 PSMC6 PSMD1 PSMD11 PSMD13 PSMD14 PSMD2 PSMD3 PSMD4 PSMD7 PSME3 PTBP1 PTCD3 PTDSS2 PTGES2 PTGS1 PTK7 PTPN1 PTPRK PTRH2 PTTG1IP PTX3 PUF60 PURA PVR PXDN PYCR1 PYCR2 PYGB QPCTL RAB10 RAB11B RAB11FIP5 RAB12 RAB13 RAB14 RAB18 RAB19 RAB1A RAB1B RAB21 RAB23 RAB29 RAB2A RAB2B RAB30 RAB32 RAB33B RAB35 RAB37 RAB3B RAB4A RAB5A RAB5B RAB5C RAB6A RAB7A RAB8A RAB8B RAB9A RAB9B RABAC1 RAC1 RAC2 RACK1 RALA RALB RAN RANBP2 RANGAP1 RAP1A RAP1B RARS1 RARS2 RASGEF1A RBM12 RC3H2 RCN1 RCN2 RCN3 RDH10 RDH11 RDX RECK REEP5 RER1 RETREG2 RETREG3 RETSAT RFTN1 RHOA RHOC RHOG RMDN1 RMDN3 RNF130 RNF170 RNF208 RNH1 RO60 RP2 RPL10 RPL10A RPL11 RPL12 RPL13 RPL13A RPL14 RPL15 RPL17 RPL18 RPL18A RPL19 RPL21 RPL22 RPL23 RPL23A RPL24 RPL26 RPL27 RPL27A RPL28 RPL29 RPL3 RPL30 RPL31 RPL32 RPL34 RPL35 RPL36 RPL37A RPL38 RPL4 RPL5 RPL6 RPL7 RPL7A RPL8 RPL9 RPLP0 RPN1 RPN2 RPS10 RPS11 RPS13 RPS14 RPS15A RPS16 RPS18 RPS19 RPS2 RPS20 RPS23 RPS24 RPS25 RPS26 RPS27 RPS27A RPS27L RPS3 RPS3A RPS4X RPS5 RPS6 RPS7 RPS8 RPS9 RPSA RRAGC RRAS RRAS2 RRBP1 RTCA RTCB RTN3 RTN4 RUVBL2 S100A11 SACM1L SAE1 SAR1A SARS2 SART3 SCAMP1 SCAMP2 SCAMP3 SCAMP4 SCARB2 SCCPDH SCFD1 SCO1 SCO2 SCP2 SCRIB SDF2 SDHA SDHB SEC11A SEC22B SEC23A SEC23B SEC23IP SEC24A SEC24C SEC31A SEC61A1 SEC61B SEC62 SEL1L SERBP1 SERINC1 SERPINE1 SERPINH1 SET SFRP1 SFXN1 SFXN3 SGSH SH3GLB1 SH3KBP1 SHMT2 SIGMAR1 SIL1 SLC12A4 SLC12A5 SLC16A3 SLC17A5 SLC1A5 SLC20A2 SLC25A1 SLC25A11 SLC25A13 SLC25A24 SLC25A3 SLC25A4 SLC25A5 SLC25A6 SLC26A11 SLC2A1 SLC30A1 SLC30A7 SLC35B2 SLC35F6 SLC38A2 SLC39A11 SLC39A7 SLC3A2 SLC44A2 SLC75A1 SMCHD1 SMOX SND1 SNRNP70 SNRPA SNRPB2 SNRPD1 SNTB2 SNX18 SNX3 SOD2 SPATA20 SPCS1 SPCS3 SPTAN1 SPTBN1 SPTBN2 SPTLC1 SPTLC2 SQOR SQSTM1 SRC SRP72 SRPRA SRPRB SRSF3 SSB SSBP1 SSC5D SSR1 SSR4 SSX2IP STAMBPL1 STAT1 STIM1 STING1 STOM STOML2 STX12 STX18 STX4 STX7 STX8 STXBP3 SUB1 SUCLA2 SUCLG1 SUCLG2 SUMF1 SUMF2 SURF4 SVIL SYNCRIP SYNGR1 SYNGR2 SYNPO2 SYPL1 TAF1 TAF15 TAGLN TAGLN2 TALDO1 TAP1 TAP2 TAPBP TARDBP TBC1D5 TBL2 TBXAS1 TCIRG1 TCP1 TEX264 TFG TFRC TGOLN2 THBS1 THRAP3 THY1 TIAL1 TIMD4 TIMM44 TIMM50 TIMP2 TJP1 TKT TLN1 TLN2 TM9SF2 TM9SF3 TMBIM1 TMCO1 TMED1 TMED10 TMED2 TMED4 TMED7 TMED9 TMEM109 TMEM165 TMEM179B TMEM205 TMEM245 TMEM259 TMEM41B TMEM43 TMEM51 TMEM9B TMX1 TMX3 TNFRSF10B TNFRSF11B TOM1 TOMM22 TOMM40 TOMM70 TOR1A TOR1AIP1 TOR1AIP2 TOR1B TPBG TPD52L2 TPI1 TPM1 TPM2 TPM3 TPM4 TPP1 TPRG1L TRA2A TRAM1 TRAP1 TRAPPC3 TRIM28 TRPA1 TRPV2 TSLIG3A TSPO TST TTYH3 TUBA1A TUBA1B TUBA1C TUBAL3 TUBB TUBB2A TUBB2B TUBB3 TUBB4B TUBB6 TUFM TXNDC5 TXNL1 TXNRD1 TXNRD2 U2AF1 U2AF2 UBA1 UBA2 UBAP2L UBXN4 UFL1 UGDH UGGT1 UGGT2 UNC80 UPF1 UQCR10 UQCRC1 UQCRC2 UQCRFS1 UQCRQ USO1 USP5 UTRN VAMP2 VAMP3 VAMP5 VAPA VAPB VARS1 VASP VAT1 VCAM1 VCL VCP VDAC1 VDAC2 VIM VKORC1 VKORC1L1 VMA21 VMP1 VPS26B VPS35 VWA8 WARS1 WDR1 WFS1 WLS XRCC5 XRCC6 YBX1 YBX3 YIF1B YIPF5 YWHAB YWHAE YWHAG YWHAH YWHAQ YWHAZ ZBTB8A ZC3HAV1 ZFPL1 ZNF496 ZYX
Column: supp_gad.302570.117_Supplemental_Table_S1.xlsx-Table1A_membrane_fraction-Genename
Caption: Supplemental Material

Genes (795): AAK1 ABCC4 ABCD3 ACAD9 ACAP1 ACAT1 ACBD3 ACLY ACOT8 ACOT9 ACOX1 ACOX3 ACSL1 ACSL3 ACSL4 ACTA1 ACTB ACTN1 ACTN3 ACTN4 ADAM9 ADD1 ADPGK ADRM1 AGPS AHCY AHSG AIFM1 AIMP1 AIMP2 AKAP9 ALCAM ALDH18A1 ALDOA ALDOC ALG1 AMPD2 AMPD3 ANKS6 ANO10 ANXA1 ANXA2 ANXA5 ANXA6 AP1B1 AP1G1 AP1S1 AP1S2 AP2A1 AP2A2 AP2B1 AP2M1 AP2S1 AP3B1 AP3D1 AP3M1 AP3S1 APEX1 APMAP APOBEC3H APOL2 ARAP2 ARCN1 ARF3 ARF4 ARF5 ARL3 ARL6IP5 ARL8B ARPC2 ARPC3 ARPC4 ARPC5 ASPH ATG7 ATP5ME ATP5MG ATP5MK ATP5PD ATP5PO ATP6V0A1 ATP6V1D ATXN2 AUP1 B3GALT4 BAG2 BAG3 BAX BCAP31 BCAS3 BRD2 BTAF1 BUB3 C6orf58 CALB1 CALD1 CALR CALU CAND1 CAP1 CAP2 CAPZB CARM1 CAV1 CAVIN1 CAVIN2 CBR1 CCT6A CD151 CD248 CD44 CD47 CD59 CD63 CD81 CD9 CDC42 CDC42BPB CDIPT CDS2 CEMIP2 CENPP CENPU CERS3 CHD3 CHERP CHPF2 CIRBP CISD1 CISD2 CKAP4 CLCC1 CLINT1 CLIP2 CNGA2 CNN1 CNN2 CNN3 CNNM2 CNOT9 CNPY2 COPA COPB1 COPB2 COPE COPG1 COPS5 COPS7A COPS7B COPS8 COPZ1 CPNE1 CPSF6 CPT1A CRIP2 CRTAP CRYAB CSDE1 CSE1L CSF3R CSNK2B CSPG4 CSRP1 CSRP2 CUBN CUL2 CUL3 CUL4A CUL5 CYB5A CYCS DAD1 DAPK3 DBNL DCAKD DCTN1 DCTN2 DCTN3 DCTN4 DCTN5 DDB1 DDOST DDX1 DDX17 DDX3X DDX5 DDX6 DECR1 DECR2 DGKA DHCR7 DHRS1 DHRS4 DHRS7 DHRSX DHX15 DHX9 DLD DNAI1 DNM1L DNM2 DNPEP DOCK7 DPM1 DPM3 DPP4 DRGX DTD1 ECI2 ECPAS EDIL3 EEA1 EEF1A1 EEF1B2 EEF1D EEF1G EEF2 EGFR EHD1 EHD2 EHD4 EIF3A EIF3B EIF3C EIF3D EIF3E EIF3F EIF3H EIF3I EIF3K EIF3L EIF3M ELAVL1 EMC2 EMC6 EMC7 EMC8 EMD EMG1 ENAH EPHA2 EPHA4 EPHB2 EPHB4 ERAP1 ERP29 ERP44 ESPN ESYT1 ESYT2 ETFB ETHE1 EVA1B EXOC4 EXOC5 EXOC8 EXPH5 FAF2 FARP1 FAS FAT1 FBLN7 FHL2 FIS1 FKBP2 FLII FLNA FLNB FLNC FMN2 FMR1 FN1 FRMD6 FSCN1 FUBP1 FUBP3 FUS FXR1 FXR2 FYCO1 FZD2 G3BP1 G3BP2 G6PD GANAB GBF1 GCN1 GFAP GFPT1 GLIPR2 GMPPA GNA13 GNAI2 GNPAT GOLT1B GPC1 GPD2 GPX1 GPX4 GPX8 GSTK1 GSTM2 GSTO1 GSTP1 GYS1 GYS2 H2AZ2 HACL1 HACL2 HADHA HADHB HCN4 HERC4 HEXB HIP1 HK1 HM13 HMCN1 HMGA1 HMGA2 HMGB1 HMGN2 HMOX1 HNRNPC HNRNPD HNRNPF HNRNPK HNRNPL HNRNPM HNRNPR HNRNPU HOOK3 HSD17B10 HSPA5 HSPA8 HSPA9 HSPB1 HTRA2 HUWE1 HYOU1 ICAM1 IDH3A IDUA IFT46 IGF2R IKBIP ILF2 ILF3 ILK INF2 IPO5 IPO7 JAK3 JCAD KANK2 KDSR KHSRP KIF5B KLC2 KPNB1 KRT82 KRT84 KRT86 KTN1 LACTB LAG3 LAMB1 LAMC1 LAMP2 LARP1 LASP1 LDHA LDHB LEMD2 LETM1 LIMA1 LIMD1 LMAN1 LMAN2 LMF2 LMNA LMNB2 LMO7 LPAR1 LRBA LRGUK LRP1 LRP1B MACF1 MAGT1 MAP1A MAP1B MAP1S MAP4 MAT2B MATR3 MBOAT7 MCAM MCCC2 MCM9 MFGE8 MFN2 MGST1 MGST3 MIEF2 MINK1 MLEC MMGT1 MMP14 MOGS MPDZ MPRIP MPZL1 MRC2 MT-ATP6 MTDH MTPN MVP MYADM MYH10 MYH14 MYH3 MYH9 MYL6 MYL9 MYLK MYO15A MYO1B MYO1C MYO6 MYOF NAGK NAT10 NAT14 NBAS NCBP2 NCEH1 NCF2 NCLN NEFL NEXN NHP2 NIPAL4 NME1 NME2 NMT1 NOMO1 NONO NOP56 NOP58 NPC1 NPTN NQO1 NRP1 NSDHL NSF NUDT21 NUF2 NUMB NUP85 NUP93 ODR4 OSBP OTUD4 P3H1 P3H2 P3H3 P3H4 P4HA1 P4HA2 P4HB PABPC1 PABPC4 PALLD PALM2AKAP2 PARP4 PARVA PAWR PCBP1 PCBP2 PCBP3 PCCB PDCD6 PDE5A PDE7A PDIA3 PDIA4 PDIA5 PDIA6 PDZD8 PGAM1 PGK1 PGS1 PHB1 PHB2 PHGDH PIBF1 PIGT PKP3 PLCB3 PLD3 PLEC PLIN3 PLOD1 PLOD2 PLOD3 PLP2 PLPPR1 PML PMPCB PON2 POP1 POTED POTEE POTEI POTEJ PPIA PPIB PPIC PPP1CA PPP1CB PPP1R12A PPP1R3A PRAF2 PRDX1 PRDX2 PRDX3 PRDX4 PRDX5 PRDX6 PREP PRG4 PRKDC PRMT1 PRPF19 PRPF31 PRPS1 PRPS2 PSMD1 PSMD2 PSMD3 PSMD4 PSMD5 PSMD6 PSMD7 PSMD8 PSME2 PSPC1 PTBP1 PTK7 PVR PXDN PYCR2 PYGB RAB10 RAB12 RAB13 RAB14 RAB18 RAB1A RAB1B RAB21 RAB23 RAB2A RAB2B RAB30 RAB35 RAB37 RAB3B RAB4A RAB5A RAB5B RAB5C RAB6A RAB7A RAB8A RAB8B RAC1 RAC2 RAI14 RALA RALB RALY RAN RAP1A RAP1B RBM14 RBM3 RBMX RDH10 RDH11 RDH14 RECK REEP5 REEP6 RER1 RFTN1 RGS11 RHOA RHOC RHOG RIDA RMDN3 RND3 RO60 ROCK1 ROCK2 RPL14 RPN1 RPN2 RPTOR RRAGA RRAS RRAS2 RRBP1 RTCB RTN2 RTN3 RTN4 SACM1L SART3 SBDS SBF1 SCD5 SCFD1 SCN2A SCO2 SCP2 SCRIB SDF2 SDHA SEC13 SEC63 SERPINE1 SET SF3A1 SF3B1 SF3B2 SF3B3 SFPQ SFXN1 SFXN3 SKIC3 SLC30A7 SLC44A2 SLIRP SMCO2 SND1 SNRPD1 SNRPD2 SNRPD3 SNTB2 SNX1 SNX18 SNX2 SNX9 SPAG1 SPAG9 SPCS2 SPCS3 SPNS1 SPTBN1 SRC SRP14 SRP19 SRP68 SRP72 SRPRA SRPRB SRRM2 SRSF3 SRSF6 SSBP1 STAT1 STAT3 STAU2 STIM1 STING1 STIP1 STK25 STOM STRAP STRN STRN3 STT3B STX12 STX4 STX7 SUMO2 SURF4 SVIL SYK SYNC SYNE1 SYNJ2 SYNPO SYPL1 TAF15 TAP1 TAP2 TBXAS1 TF TFG TFRC TGM2 THOC3 THY1 TIMM50 TKT TLN1 TLN2 TMCO1 TMED1 TMED4 TMED7 TMED9 TMOD1 TMTC3 TMX1 TMX3 TNPO1 TNS3 TOMM22 TOP1 TPBG TPM1 TPM2 TPM3 TPM4 TPP1 TPP2 TPR TPT1 TRA2A TRAP1 TRIM28 TRIO TRIOBP TRIP12 TRPA1 TRPV2 TSN TUFM TXNL1 TXNRD1 U2AF2 UACA UBA1 UBE2N UBR4 UBXN4 UCHL1 UFD1 UFL1 UFSP2 UGDH ULK2 UPF1 USE1 USO1 USP9X VAMP2 VAMP3 VAMP5 VAPA VAPB VASN VASP VAT1 VCAM1 VDAC1 VDAC2 VDAC3 VMA21 VPS11 VPS16 VPS18 VPS26C VPS29 VPS35 VTI1A VTI1B WDR1 WDR77 WFS1 WLS XPO1 XRCC5 XRCC6 YIF1A YIF1B YIPF5 ZFR ZMPSTE24 ZYX
Column: supp_gad.302570.117_Supplemental_Table_S1.xlsx-Table1B_surface_fraction-Gene
Caption: Supplemental Material

Genes (1475): A2M AAK1 ABCC1 ABCC4 ABCD3 ABHD12 ABHD16A ACAA1 ACAD11 ACAD9 ACADVL ACAP1 ACAT1 ACAT2 ACBD3 ACIN1 ACLY ACO1 ACOT8 ACOT9 ACOX1 ACOX3 ACSL1 ACSL3 ACSL4 ACTA1 ACTA2 ACTB ACTBL2 ACTN1 ACTN3 ACTN4 ACTR10 ACTR1A ACTR2 ACTR3 ADAM10 ADAM9 ADD1 ADD3 ADPGK ADRM1 AFM AGPS AGXT AHCY AHCYL1 AHNAK AHNAK2 AHSG AIFM1 AIMP1 AIMP2 AK2 AK3 AKAP9 ALB ALCAM ALDH16A1 ALDH18A1 ALDOA ALDOC ALG1 AMPD2 AMPD3 ANKFY1 ANKLE2 ANKRD13A ANKS6 ANO10 ANPEP ANTXR2 ANXA1 ANXA2 ANXA5 ANXA6 AP1B1 AP1G1 AP1S1 AP1S2 AP2A1 AP2A2 AP2B1 AP2M1 AP2S1 AP3B1 AP3D1 AP3M1 AP3S1 APAF1 APEX1 APMAP APOL2 ARAP2 ARCN1 ARF3 ARF4 ARF5 ARHGAP17 ARHGAP20 ARHGAP4 ARHGDIA ARHGEF15 ARHGEF28 ARL3 ARL6IP1 ARL6IP5 ARL8B ARPC1A ARPC1B ARPC2 ARPC3 ARPC4 ARPC5 ASPH ATG7 ATL3 ATP13A1 ATP1A1 ATP1B1 ATP1B3 ATP2A2 ATP2B1 ATP2B4 ATP2C1 ATP5F1A ATP5F1B ATP5F1C ATP5ME ATP5MG ATP5MK ATP5PB ATP5PD ATP5PO ATP6V0A1 ATP6V1A ATP6V1B2 ATP6V1D ATP6V1E1 ATP6V1G1 ATP6V1H ATP8A2 ATXN2 AUP1 B2M B4GALT5 BAG2 BAG3 BAX BCAP31 BCAS3 BGN BLOC1S1 BRD2 BRINP3 BSG BTN2A1 BUB3 CACNA2D1 CACYBP CAD CALB1 CALD1 CALR CALU CAMK2D CAMK2G CAND1 CANX CAP1 CAP2 CAPN1 CAPN2 CAPNS1 CAPZA1 CAPZA2 CAPZB CARM1 CARS1 CAT CAV1 CAVIN1 CAVIN2 CAVIN3 CBR1 CCDC13 CCDC93 CCT2 CCT3 CCT4 CCT5 CCT6A CCT7 CCT8 CD151 CD248 CD44 CD47 CD59 CD63 CD81 CD9 CDC42 CDC42BPB CDC50A CDH6 CDIPT CDK5RAP3 CDS2 CEMIP2 CENPP CEP290 CERS3 CFL1 CGN CHCHD2 CHCHD3 CHD3 CHERP CHPF2 CHTF18 CIRBP CISD1 CISD2 CKAP4 CLASP1 CLCC1 CLINT1 CLIP2 CLPTM1 CLTC CMAS CNGA2 CNN1 CNN2 CNN3 CNNM2 CNOT9 CNPY2 COL1A2 COL4A1 COL4A2 COL6A1 COL6A2 COL6A3 COL9A3 COLGALT1 COMMD2 COMMD9 COPA COPB1 COPB2 COPE COPG1 COPS5 COPS7A COPS7B COPS8 COPZ1 CORO1B CORO1C CORO2B CPNE1 CPOX CPSF6 CPT1A CRAT CRIP2 CRTAP CRYAB CRYZ CS CSDE1 CSE1L CSF3R CSNK1A1 CSNK2A3 CSNK2B CSPG4 CSRP1 CSRP2 CTHRC1 CTNNA1 CTNNA2 CTNNB1 CTNND1 CTPS1 CTTN CUBN CUL2 CUL3 CUL4A CUL5 CYB5A CYB5R1 CYB5R3 CYBRD1 CYCS CYFIP1 CYP2R1 CYP51A1 DAD1 DAGLB DAPK3 DARS1 DAZAP1 DBN1 DBNL DCAKD DCBLD2 DCTN1 DCTN2 DCTN3 DCTN4 DCTN5 DDB1 DDOST DDRGK1 DDX1 DDX17 DDX39A DDX39B DDX3X DDX5 DDX6 DECR1 DECR2 DES DGKA DHCR24 DHCR7 DHRS1 DHRS4 DHRS7 DHRS7B DHRSX DHX15 DHX9 DIABLO DLD DLST DNAI1 DNAJA1 DNAJB1 DNAJB11 DNAJC13 DNAJC3 DNASE1L1 DNM1 DNM1L DNM2 DNPEP DOCK7 DPM1 DPM3 DPP4 DPYSL2 DPYSL3 DRGX DSP DSTN DTD1 DTYMK DUSP16 DYNC1H1 DYNC1I2 DYNC1LI1 DYNC1LI2 DYNLL1 ECI2 ECPAS EDIL3 EEA1 EEF1A1 EEF1A2 EEF1B2 EEF1D EEF1E1 EEF1G EEF2 EFTUD2 EGFR EHD1 EHD2 EHD4 EIF2AK4 EIF2B4 EIF2S1 EIF2S3 EIF3A EIF3B EIF3C EIF3D EIF3E EIF3F EIF3H EIF3I EIF3K EIF3L EIF3M EIF4A1 EIF4A2 EIF4A3 EIF4G1 EIF4G2 EIF4G3 EIF4H EIF5B ELAVL1 ELMOD2 ELOVL1 EMC2 EMC6 EMC7 EMC8 EMD EMG1 ENAH ENG ENO1 EPB41L2 EPB41L3 EPHA2 EPHA4 EPHB2 EPHB4 EPHX1 EPRS1 EPS15L1 ERAP1 ERGIC1 ERLEC1 ERLIN1 ERLIN2 ERP29 ERP44 ESPN ESYT1 ESYT2 ETF1 ETFB ETHE1 EVA1B EXOC3L4 EXOC4 EXOC5 EXOC8 EXPH5 EZR F3 F5 FAF2 FAM117A FAM120A FAM162A FAP FARP1 FARSA FARSB FAS FASN FAT1 FBL FBLN7 FDFT1 FERMT2 FH FHL2 FIS1 FKBP10 FKBP2 FLII FLNA FLNB FLNC FMN2 FMR1 FN1 FNDC3B FRMD6 FSCN1 FTL FUBP1 FUBP3 FUS FXR1 FXR2 FYCO1 FZD2 G3BP1 G3BP2 G6PD GAD1 GALNT2 GALNT3 GANAB GAPDH GAPDHS GBA1 GBF1 GCN1 GEMIN5 GET3 GFAP GFPT1 GGTLC2 GJA1 GJB1 GLG1 GLIPR2 GLUD1 GMPPA GNA13 GNAI2 GNAS GNB1 GNB2 GNPAT GOLGA3 GOLIM4 GOLT1B GOT2 GPC1 GPD2 GPI GPS1 GPX1 GPX4 GPX8 GRAMD4 GSN GSR GSTK1 GSTM2 GSTO1 GSTP1 GYS1 GYS2 H2AC14 H2AC21 H2AC4 H2AZ2 H2BC3 H2BC5 H3C1 H4C1 H6PD HACL1 HACL2 HADHA HADHB HCN4 HDLBP HECTD3 HERC4 HEXB HIP1 HK1 HLA-A HLA-B HLA-C HM13 HMCN1 HMGA1 HMGA2 HMGB1 HMGN2 HMOX1 HNRNPA0 HNRNPA1 HNRNPA2B1 HNRNPA3 HNRNPAB HNRNPC HNRNPD HNRNPDL HNRNPF HNRNPH1 HNRNPH2 HNRNPH3 HNRNPK HNRNPL HNRNPM HNRNPR HNRNPU HNRNPUL2 HOOK3 HSD17B10 HSD17B11 HSD17B12 HSD17B2 HSD17B4 HSP90AA1 HSP90AB1 HSP90B1 HSPA1L HSPA2 HSPA4 HSPA5 HSPA8 HSPA9 HSPB1 HSPD1 HSPE1 HSPH1 HTRA2 HUWE1 HYOU1 IARS1 ICAM1 IDH3A IDUA IFT46 IGF2BP1 IGF2BP2 IGF2BP3 IGF2R IGFBP7 IKBIP ILF2 ILF3 ILK IMMT IMPDH2 INA INF2 INTS6L IPO5 IPO7 IQGAP1 ITGA1 ITGA2 ITGA3 ITGA5 ITGAV ITGB1 ITGB3 ITGB5 JAK3 JCAD JUP KANK2 KARS1 KCNA10 KDELR2 KDSR KHDRBS1 KHSRP KIF20A KIF5B KLC2 KPNA1 KPNA2 KPNA4 KPNA6 KPNB1 KRAS KRT1 KRT10 KRT12 KRT14 KRT16 KRT17 KRT2 KRT5 KRT6A KRT73 KRT77 KRT82 KRT84 KRT86 KRT9 KRTCAP2 KTN1 LACTB LAG3 LAMB1 LAMC1 LAMP2 LAMTOR1 LARP1 LARS1 LASP1 LDHA LDHB LEMD2 LETM1 LGALS1 LGALS3 LIMA1 LIMD1 LMAN1 LMAN2 LMF2 LMNA LMNB2 LMO7 LNPEP LPAR1 LRBA LRGUK LRP1 LRP1B LRPAP1 LRPPRC LRRC47 LRRC59 LRRFIP1 LSS MACF1 MACROH2A1 MAGED2 MAGT1 MAP1A MAP1B MAP1LC3B MAP1S MAP3K5 MAP4 MAP4K4 MAPK1 MAPK3 MAPRE1 MAT2A MAT2B MATR3 MBOAT7 MCAM MCCC2 MCM9 MDH1 MDH2 MFGE8 MFHAS1 MFN2 MGAT5 MGST1 MGST3 MIEF2 MINK1 MINPP1 MLEC MMGT1 MMP14 MOGS MOSPD2 MPDZ MPRIP MPZL1 MRC2 MSN MT-ATP6 MTDH MTHFD1 MTPN MVP MYADM MYDGF MYH10 MYH14 MYH3 MYH9 MYL12A MYL6 MYL9 MYLK MYO15A MYO18A MYO1B MYO1C MYO6 MYOF NAGK NAP1L1 NAP1L4 NAPA NARS1 NAT10 NAT14 NBAS NCBP2 NCEH1 NCF2 NCKAP5L NCLN NDUFB11 NDUFB4 NDUFS3 NEFL NES NEXN NHP2 NIBAN2 NIBAN3 NIPAL4 NIPSNAP1 NIPSNAP2 NIPSNAP3A NKX6-1 NME1 NME2 NME3 NMT1 NOMO1 NONO NOP56 NOP58 NPC1 NPEPL1 NPEPPS NPTN NQO1 NRP1 NSDHL NSF NT5C2 NT5E NUCLEOLIN NUDT21 NUF2 NUFIP1 NUMB NUP107 NUP155 NUP160 NUP205 NUP85 NUP93 ODR4 OR51B6 OSBP OSBPL8 OTUD4 P3H1 P3H2 P3H3 P3H4 P4HA1 P4HA2 P4HB PABPC1 PABPC4 PALLD PALM2AKAP2 PAPSS1 PAPSS2 PARP4 PARVA PAWR PBXIP1 PCBD2 PCBP1 PCBP2 PCBP3 PCCB PCDHGB5 PCMT1 PCYOX1 PDCD1LG2 PDCD6 PDCD6IP PDE5A PDE7A PDGFRB PDHB PDIA3 PDIA4 PDIA5 PDIA6 PDLIM1 PDLIM4 PDLIM5 PDLIM7 PDZD8 PEX11B PFKFB4 PFKL PFKM PFKP PFN1 PFN2 PGAM1 PGD PGK1 PGLS PGRMC1 PGRMC2 PHB1 PHB2 PHGDH PHLDB1 PI4K2A PIBF1 PICALM PIEZO1 PIGT PIK3R4 PITRM1 PKM PKP3 PLBD2 PLCB3 PLD3 PLEC PLIN3 PLOD1 PLOD2 PLOD3 PLP2 PLPPR1 PLS3 PLXNA1 PLXNB2 PML PMPCB POLR2E PON2 POP1 POTED POTEE POTEI POTEJ PPFIBP1 PPIA PPIB PPIC PPP1CA PPP1CB PPP1CC PPP1R12A PPP1R12C PPP2CB PPP2R1A PPP2R2A PRAF2 PRDX1 PRDX2 PRDX3 PRDX4 PRDX5 PRDX6 PRKAA1 PRKAA2 PRKACA PRKAR1A PRKAR2A PRKCSH PRKDC PRMT1 PRMT5 PRNP PRORP PRPF19 PRPF31 PRPF6 PRPF8 PRPS1 PRPS2 PSMA1 PSMA2 PSMA3 PSMA4 PSMA5 PSMA6 PSMA7 PSMB1 PSMB2 PSMB3 PSMB4 PSMB5 PSMB6 PSMB7 PSMB8 PSMC1 PSMC2 PSMC3 PSMC4 PSMC5 PSMC6 PSMD1 PSMD11 PSMD12 PSMD13 PSMD14 PSMD2 PSMD3 PSMD4 PSMD5 PSMD6 PSMD7 PSMD8 PSME2 PSPC1 PTBP1 PTGS1 PTK7 PTPN1 PVR PXDN PYCR1 PYCR2 PYGB RAB10 RAB11B RAB11FIP5 RAB12 RAB13 RAB14 RAB18 RAB1A RAB1B RAB21 RAB23 RAB2A RAB2B RAB30 RAB33B RAB35 RAB37 RAB3B RAB3GAP2 RAB4A RAB5A RAB5B RAB5C RAB6A RAB7A RAB8A RAB8B RABAC1 RAC1 RAC2 RACK1 RAI14 RALA RALB RALY RAN RANBP6 RANGAP1 RAP1A RAP1B RARS1 RBBP8 RBM14 RBM3 RBMX RDH10 RDH11 RDH14 RDX RECK RECQL REEP5 REEP6 RELA RER1 RETREG2 RETSAT RFTN1 RHOA RHOC RHOG RIDA RMDN3 RND3 RNF170 RNF213 RNPEP RO60 ROCK1 ROCK2 RPL10 RPL10A RPL11 RPL12 RPL13 RPL13A RPL14 RPL15 RPL17 RPL18 RPL18A RPL19 RPL21 RPL22 RPL22L1 RPL23 RPL23A RPL24 RPL26 RPL27 RPL27A RPL28 RPL29 RPL3 RPL30 RPL31 RPL32 RPL34 RPL35 RPL35A RPL36 RPL37A RPL38 RPL4 RPL5 RPL6 RPL7 RPL7A RPL8 RPL9 RPLP0 RPN1 RPN2 RPS10 RPS11 RPS12 RPS13 RPS14 RPS15A RPS16 RPS17 RPS18 RPS19 RPS2 RPS20 RPS23 RPS25 RPS26 RPS27 RPS27A RPS27L RPS28 RPS3 RPS3A RPS4X RPS5 RPS6 RPS7 RPS8 RPS9 RPSA RPTOR RRAGA RRAS RRAS2 RRBP1 RSL1D1 RTCB RTN2 RTN3 RTN4 RUVBL1 RUVBL2 S100A10 SACM1L SART3 SBDS SBF1 SCAMP3 SCAMP4 SCCPDH SCD5 SCFD1 SCO2 SCP2 SCRIB SDF2 SDHA SEC11A SEC13 SEC16A SEC22B SEC23A SEC23B SEC23IP SEC24A SEC24C SEC24D SEC31A SEC61A1 SEC61B SEC63 SERBP1 SERPINE1 SERPINH1 SET SETBP1 SF3A1 SF3B1 SF3B2 SF3B3 SFPQ SFXN1 SFXN3 SGSH SH3KBP1 SIGMAR1 SKIC3 SLC12A4 SLC12A5 SLC16A1 SLC16A3 SLC16A7 SLC25A1 SLC25A11 SLC25A24 SLC25A3 SLC25A4 SLC25A5 SLC25A6 SLC26A11 SLC2A1 SLC30A7 SLC35B2 SLC35F6 SLC39A11 SLC39A14 SLC3A2 SLC44A2 SLC4A1AP SLC75A1 SLC7A11 SLC7A5 SLIRP SMARCA1 SMARCC1 SMCO2 SNAPIN SND1 SNRNP200 SNRPA1 SNRPD1 SNRPD2 SNRPD3 SNTB2 SNU13 SNX1 SNX18 SNX2 SNX9 SOD2 SPAG9 SPCS2 SPCS3 SPNS1 SPR SPTAN1 SPTBN1 SPTBN2 SPTLC2 SQOR SQSTM1 SRC SRP14 SRP19 SRP68 SRP72 SRPRA SRPRB SRRM2 SRSF10 SRSF3 SRSF6 SSB SSBP1 SSC5D SSR3 SSR4 STAT1 STAT3 STAU2 STIM1 STING1 STIP1 STK25 STOM STRAP STRN STRN3 STT3B STX12 STX4 STX7 STXBP3 SUMO2 SURF4 SVIL SYNCRIP SYNE1 SYNGR1 SYNJ2 SYNPO SYNPO2 SYPL1 TAF15 TAGLN TAGLN2 TALDO1 TAP1 TAP2 TARDBP TBC1D2 TBC1D5 TBXAS1 TCIRG1 TCP1 TEX264 TFG TFRC TGFBI TGM2 THBS1 THOC3 THRAP3 THY1 TIMM50 TJP1 TKT TLN1 TLN2 TM9SF2 TM9SF3 TMCO1 TMED1 TMED10 TMED4 TMED7 TMED9 TMEM109 TMEM11 TMEM132E TMEM205 TMEM245 TMEM33 TMEM35A TMEM41B TMEM43 TMOD1 TMTC3 TMX1 TMX3 TNFRSF10B TNPO1 TNS1 TNS3 TOLLIP TOMM22 TOMM70 TOP1 TOR1AIP1 TP53BP1 TPBG TPI1 TPM1 TPM2 TPM3 TPM4 TPP1 TPP2 TPR TPT1 TRA2A TRAP1 TRAPPC11 TRAPPC3 TRAPPC5 TRIM25 TRIM28 TRIO TRIOBP TRIP12 TRPA1 TRPV2 TSG101 TSLIG3A TSN TSPO TUBA1A TUBA1B TUBA1C TUBAL3 TUBB TUBB2A TUBB2B TUBB3 TUBB4B TUBB6 TUFM TXNDC5 TXNL1 TXNRD1 U2AF2 UACA UBA1 UBAP2L UBE2N UBR4 UBXN4 UCHL1 UFD1 UFL1 UFSP2 UGDH UGGT1 UGGT2 UGP2 ULK2 UNC45A UPF1 USE1 USHBP1 USO1 USP14 USP46 USP5 USP7 USP9X UTRN VAMP2 VAMP3 VAMP5 VAPA VAPB VARS1 VASN VASP VAT1 VCAM1 VCL VCP VCPIP1 VDAC1 VDAC2 VDAC3 VIM VKORC1 VMA21 VPS11 VPS13B VPS16 VPS18 VPS26A VPS26B VPS26C VPS29 VPS35 VTI1A VTI1B WARS1 WASHC5 WDR1 WDR77 WFS1 WLS XPO1 XRCC5 XRCC6 YBX1 YIF1A YIF1B YIPF5 YWHAB YWHAE YWHAG YWHAH YWHAQ YWHAZ ZC3HAV1 ZFR ZMPSTE24 ZNF214 ZNF574 ZYX
Column: supp_gad.302570.117_Supplemental_Table_S1.xlsx-Table1B_surface_fraction-Genename
Caption: Supplemental Material

Paper: PMC5630018
